Gene lists read by software from the paper's tables and supplementary files (Rummagene). Names were converted to human gene symbols, whatever the organism studied; row order is not kept.

Genes (8): PCNA, SMN1, F8, CD34, PDPN, SLC2A1, PECAM1, FLT4
Column: ol-17-01-0981.nxml--Primary_antigen
Caption: temperature. The primary and secondary antibodies involved in the present study are listed in **Table III**  Antibodies used for immunochemical analysisCD34DesD2-40CD31FVIIIGLUT-1Ki-67PCNAProx-1SMAVEGFR-3

Paper: PMC6313080
